Paper: PMC10760144
Source: Rummagene, which extracts columns of genes from supplementary tables. Genes are given as human symbols even where the study used another organism, and not in the table's order.

Column: media-1.xlsx-Supplementary_Table_6-Unnamed_6; media-1.xlsx-Supplementary_Table_7-Unnamed_6; media-1.xlsx-Supplementary_Table_11-Unnamed_5
Caption: PF donors using the 10X Genomics Xenium platform (Fig. 1, Supplementary Fig. 1, and **Supplementary Table 1**)
Genes (342): ABCC2, ACKR1, ACTA2, AGER, AGR3, AIF1, AKR1B10, AKR1C1, AKR1C2, ANKRD28, APLN, APLNR, ASCL1, ATF3, ATF4, ATF6, ATG7, ATP2A3, AXIN2, AXL, BANK1, BAX, BCL2, BCL2L1, BCL2L11, BMP4, BMPR2, BPIFA1, C1QC, CA4, CALCA, CCL18, CCL2, CCL21, CCL22, CCL5, CCN2, CCNA1, CCNB2, CCR7, CD14, CD19, CD1A, CD1C, CD2, CD247, CD27, CD274, CD28, CD34, CD3D, CD3E, CD3G, CD4, CD44, CD52, CD68, CD69, CD79A, CD79B, CD86, CD8A, CD8B, CDH26, CDK1, CDKN2A, CEACAM5, CEACAM6, CENPF, CFTR, CGA, CHAC1, CHGB, CIMIP1, CLDN5, COL15A1, COL1A1, COL1A2, COL3A1, COL4A3, CPA3, CREB3L4, CRELD2, CSPG4, CST3, CTHRC1, CTLA4, CTNNB1, CXCL13, CXCL14, CXCL9, CXCR4, CXCR5, DCN, DCTPP1, DDIT3, DEFB1, DERL3, DIRAS3, DMBT1, DNAJB9, DUOX1, EGFR, EHMT1, ELANE, ELN, EMG1, EPAS1, EPCAM, EREG, ERLEC1, ERN2, FABP4, FAP, FAS, FASLG, FCER1A, FCER1G, FCGBP, FCGR3A, FCN1, FCN3, FGF10, FGF2, FGF7, FGFBP2, FKBP11, FN1, FOXI1, FOXJ1, FOXP3, GCLM, GDF15, GKN2, GLP1R, GNG11, GNLY, GPR183, GSR, GZMA, GZMB, GZMK, H1-2, HAS1, HAS2, HAVCR2, HERPUD1, HES1, HEY1, HIF1A, HLA-DQA1, HLA-DQB1, HLA-DRA, HMGA1, HMOX1, HSPA5, HYOU1, ICAM1, IDH1, IFIT1, IFIT2, IFIT3, IFNG, IGLL1, IL11, IL1A, IL1B, IL2RA, IL32, IL37, IL4R, IL7R, IRF1, IRF7, ISG20, ITGA3, ITGAE, ITGAM, ITGAV, ITGAX, ITGB1, ITGB6, ITM2C, JCHAIN, KDR, KIT, KLRB1, KLRC1, KLRG1, KRT14, KRT15, KRT17, KRT18, KRT5, KRT6A, KRT8, LAG3, LAMP3, LCK, LEF1, LGALS1, LGR5, LGR6, LILRA4, LMAN1, LPAR1, LPAR2, LTB, LTF, LUM, LY6D, LYZ, MAL, MANF, MARCO, MCEMP1, MFAP5, MGST1, MKI67, MMP10, MMP12, MMP7, MRC1, MS4A1, MS4A7, MSLN, MUC5AC, MUC5B, MYC, MYDGF, NAPSA, NCOR2, NFKB1, NHSL2, NKG7, NKX2-1, NOX4, NUCB2, NUTF2, OAS2, OAS3, PAEP, PCNA, PDCD1, PDGFRA, PDGFRB, PDIA3, PDIA4, PDIA6, PECAM1, PGC, PI16, PIM2, PKM, PLIN2, PLPP5, PLVAP, POSTN, PPARG, PRDX4, PTGDS, PTPRC, RACGAP1, RAMP2, RETN, RHOA, RNASE1, RSPO3, RTKN2, S100A12, S100A2, S100A7, S100A8, S100A9, SAA2, SCG2, SCGB1A1, SCGB3A2, SEC11C, SELENOS, SFRP2, SFRP4, SFTA2, SFTPC, SFTPD, SLC1A3, SLC25A37, SLC25A4, SLC2A1, SLC7A11, SMAD4, SNAI1, SNAI2, SNCA, SOD2, SOX2, SOX4, SOX9, SPARCL1, SPCS2, SPCS3, SPINK1, SPP1, SPRY2, SSR3, STAT1, STAT6, TBXA2R, TCL1A, TERT, TGFB1, TGFB2, TGFB3, TNF, TNFRSF13C, TNFRSF17, TNFRSF9, TOP1, TOP2A, TP63, TP73, TPSAB1, TREM2, TTC19, UBE2J1, UBE2S, UCHL3, UGDH, UQCRHL, VEGFA, VIM, VPREB3, WFDC2, WNT2, WNT3A, WNT5A, WNT7B, WT1, WWTR1, XBP1, YAP1, ZEB1

Column: media-1.xlsx-Supplementary_Table_9-Unnamed_16
Caption: PF donors using the 10X Genomics Xenium platform (Fig. 1, Supplementary Fig. 1, and **Supplementary Table 1**)
Genes (341): ABCC2, ACKR1, ACTA2, AGER, AGR3, AIF1, AKR1B10, AKR1C1, AKR1C2, ANKRD28, APLN, APLNR, ASCL1, ATF3, ATF4, ATF6, ATG7, ATP2A3, AXIN2, AXL, BANK1, BAX, BCL2, BCL2L1, BCL2L11, BMP4, BMPR2, BPIFA1, C1QC, CA4, CALCA, CCL18, CCL2, CCL21, CCL22, CCL5, CCN2, CCNA1, CCNB2, CCR7, CD14, CD19, CD1A, CD1C, CD2, CD247, CD27, CD274, CD28, CD34, CD3D, CD3E, CD3G, CD4, CD44, CD52, CD68, CD69, CD79A, CD79B, CD86, CD8A, CD8B, CDH26, CDK1, CDKN2A, CEACAM5, CEACAM6, CENPF, CFTR, CGA, CHAC1, CHGB, CIMIP1, CLDN5, COL15A1, COL1A1, COL1A2, COL3A1, COL4A3, CPA3, CREB3L4, CRELD2, CSPG4, CST3, CTHRC1, CTLA4, CTNNB1, CXCL13, CXCL14, CXCL9, CXCR4, CXCR5, DCN, DCTPP1, DDIT3, DEFB1, DERL3, DIRAS3, DMBT1, DNAJB9, DUOX1, EGFR, EHMT1, ELANE, ELN, EMG1, EPAS1, EPCAM, EREG, ERLEC1, ERN2, FABP4, FAP, FAS, FASLG, FCER1A, FCER1G, FCGBP, FCGR3A, FCN1, FCN3, FGF10, FGF2, FGF7, FGFBP2, FKBP11, FN1, FOXI1, FOXJ1, FOXP3, GCLM, GDF15, GKN2, GLP1R, GNG11, GNLY, GPR183, GSR, GZMA, GZMB, GZMK, H1-2, HAS1, HAS2, HAVCR2, HERPUD1, HES1, HEY1, HIF1A, HLA-DQA1, HLA-DQB1, HLA-DRA, HMGA1, HMOX1, HSPA5, HYOU1, ICAM1, IDH1, IFIT1, IFIT2, IFIT3, IFNG, IGLL1, IL11, IL1A, IL1B, IL2RA, IL32, IL37, IL4R, IL7R, IRF1, IRF7, ISG20, ITGA3, ITGAE, ITGAM, ITGAV, ITGAX, ITGB1, ITGB6, ITM2C, JCHAIN, KDR, KIT, KLRB1, KLRC1, KLRG1, KRT14, KRT15, KRT17, KRT18, KRT5, KRT6A, KRT8, LAG3, LAMP3, LCK, LEF1, LGALS1, LGR5, LGR6, LILRA4, LMAN1, LPAR1, LPAR2, LTB, LTF, LUM, LY6D, LYZ, MAL, MANF, MARCO, MCEMP1, MFAP5, MGST1, MKI67, MMP10, MMP12, MMP7, MRC1, MS4A1, MS4A7, MSLN, MUC5AC, MUC5B, MYC, MYDGF, NAPSA, NCOR2, NFKB1, NHSL2, NKG7, NKX2-1, NOX4, NUCB2, NUTF2, OAS2, OAS3, PAEP, PCNA, PDCD1, PDGFRA, PDGFRB, PDIA3, PDIA4, PDIA6, PECAM1, PGC, PI16, PIM2, PKM, PLIN2, PLPP5, PLVAP, POSTN, PPARG, PRDX4, PTGDS, PTPRC, RACGAP1, RAMP2, RETN, RHOA, RNASE1, RSPO3, RTKN2, S100A12, S100A2, S100A7, S100A8, S100A9, SAA2, SCG2, SCGB1A1, SCGB3A2, SEC11C, SELENOS, SFRP2, SFRP4, SFTA2, SFTPC, SFTPD, SLC1A3, SLC25A37, SLC25A4, SLC2A1, SLC7A11, SMAD4, SNAI1, SNAI2, SNCA, SOD2, SOX2, SOX4, SOX9, SPARCL1, SPCS2, SPCS3, SPINK1, SPP1, SPRY2, SSR3, STAT1, STAT6, TBXA2R, TCL1A, TERT, TGFB1, TGFB2, TGFB3, TNF, TNFRSF13C, TNFRSF17, TNFRSF9, TOP1, TOP2A, TP63, TP73, TPSAB1, TREM2, TTC19, UBE2J1, UBE2S, UCHL3, UGDH, UQCRHL, VEGFA, VIM, WFDC2, WNT2, WNT3A, WNT5A, WNT7B, WT1, WWTR1, XBP1, YAP1, ZEB1

Column: media-1.xlsx-Supplementary_Table_14-Unnamed_5
Caption: PF donors using the 10X Genomics Xenium platform (Fig. 1, Supplementary Fig. 1, and **Supplementary Table 1**)
Genes (6): C12orf57, C3, C4A, C5, C6, C7

Column: media-1.xlsx-Supplementary_Table_16-Unnamed_5
Caption: PF donors using the 10X Genomics Xenium platform (Fig. 1, Supplementary Fig. 1, and **Supplementary Table 1**)
Genes (95): AGR3, AIF1, ATF4, ATG7, AXIN2, BCL2, BCL2L1, BMPR2, CA4, CCL2, CCL21, CCN2, CD14, CD2, CD247, CD44, CD52, CD68, CD8A, CEACAM5, COL1A1, COL1A2, COL3A1, CST3, CTNNB1, CXCL14, CXCR4, DUOX1, EGFR, EPCAM, FCER1G, FCGR3A, FCN3, FGF2, FGF7, FN1, GNG11, GPR183, GZMA, H1-2, HERPUD1, HIF1A, HLA-DQA1, HYOU1, ICAM1, IDH1, IL7R, ITGA3, ITGAV, ITGB1, ITGB6, KRT17, KRT18, KRT8, LMAN1, LUM, MARCO, MGST1, MMP7, MS4A7, MUC5AC, NAPSA, NFKB1, NKX2-1, NUTF2, OAS2, PCNA, PDGFRB, PDIA3, PDIA4, PECAM1, PKM, PLIN2, POSTN, PPARG, PTGDS, PTPRC, RHOA, RNASE1, S100A8, SCGB3A2, SELENOS, SFRP4, SFTA2, SFTPC, SFTPD, SLC25A37, SOD2, SPARCL1, SPCS3, STAT1, TGFB2, UBE2J1, VIM, XBP1
